Paper: PMC4537115
Source: Rummagene, which extracts columns of genes from supplementary tables. Genes are given as human symbols even where the study used another organism, and not in the table's order.

Column: pone.0135720.s002.docx-0-Gene_Symbol
Caption: up-regulated genes and 157 down-regulated genes in A549 cells infected with A. fumigatus conidia (**S1**)  Up-regulated genes in A549 cells infected with A. fumigatus conidia.459 genes were differentially expressed, with p value < 0.05, fold change 1.5 or greater. The fold change for each gene is expressed as the ratio of expression between the two populations, infected A549 cells with A. fumigatus conidia and uninfected A549 cells. Compared with uninfected A549 cells, there were 302 up-regulated genes in A549 cells infected with A. fumigatus conidia. The genes were sorted by fold change.(DOCX)  Click here for additional data file
Genes (225): EGR4, EDAR, ETV7, SLC6A13, EFNA1, CXCR6, NOCT, KCNN2, CHRM5, CYP1A1, GOLGA6C, PDIA2, JUN, KCNQ4, IL11, FCGR1A, PTPRR, BCL2A1, ERC2, HOXD1, IL1B, HS3ST5, ZFP57, CCN1, DQX1, TRIM73, GPR3, ZNF80, SGCG, TAS2R30, DUSP1, PTPRCAP, TMEM200B, IL6, POU5F1B, SLC9C1, GDF15, STC1, CCDC13, IL24, CLDN6, GPR50, MAFF, INHBA, SLCO5A1, RIPOR3, GEM, TEX14, FAM194C, CD274, CACNA1B, GPBAR1, OLR1, RASL11B, RND3, CXCR4, CXCL3, ADH1C, IL16, KLF15, CRLF2, LTA, ARID5B, CCL28, VXN, CXCL8, LENEP, TNF, SPATC1, ICAM1, AKAP3, PTX3, TRIM69, GNA15, STPG4, IER2, FOSB, USH1G, FSIP2, TBR1, IL1A, C11orf96, DUSP5, N4BP3, OR51B5, MXD1, ATF3, MATK, ITGB7, H2AC12, HEATR9, TNFAIP3, CATSPERG, NEURL3, SPRY4, H2AC17, KLF6, IRF4, DDIT3, IER3, NR4A2, SPRY2, SERPINE3, ABCA6, TNFSF13B, H4C16, KRTAP2-1, HEPHL1, CXCL2, SLC46A2, GARIN5B, COLEC12, KCNRG, EGR3, IHO1, C1orf162, KEL, PCDH12, HTR7, KCNS1, FOSL1, GARIN4, SYT16, RSPH6A, SLC10A1, KLF2, FOS, DNAH2, FAM186A, CAGE1, NR4A1, TRPC6, TMEM190, LIPG, SYT5, H2BC26, GPIHBP1, ARC, CELF2, APOD, LY6G6C, SOCS1, KRTAP5-1, ABL2, TULP2, GBP5, IL20, HSH2D, EYS, MMP3, KDM6B, H2BC18, PRPH, HGFAC, H4C4, ANKRD1, EGR2, LEAP2, EPHB3, CCL20, RNASE1, PLA2G10, DUSP2, FLACC1, LUZP2, CNKSR1, SPRY1, ANKK1, FILIP1L, GJC3, LEKR1, HTR2B, H4C8, PSG5, CREB5, H2AC8, LST1, GRPR, PPP1R1C, ARL14, CSF2, HCLS1, SPMIP6, LTB, HBEGF, DNAJB13, GNG13, ICAM4, DUSP8, PCDH19, CADM2, GPR83, FOXP3, ZFP36, CNGA1, CHRNG, MIP, NR4A3, NOS1, PNLIPRP3, CNTF, FAM186B, TRAF1, RASD1, SYNE3, ALOXE3, ALDH8A1, ESPN, HPN, OXER1, H4C5, CASS4, ANKRD37, PTGS2, CCR4, SERPIND1, ASB2, SLC8A2, CSF3, TMEM88, H1-6, PPP1R15A, DUSP6, H3C11, EGR1

Column: pone.0135720.pdf-0-EGR1
Genes (18): IL6, CCL20, EGR4, LY6D, LST1, CREB5, PTGS2, DUSP2, COLEC12, ABL2, GAPDH, CCR4, FOS, CXCL8, JUN, CALCB, HOXA9, ARC

Column: pone.0135720.s003.docx-0-Gene_Symbol
Caption: and 157 down-regulated genes in A549 cells infected with A. fumigatus conidia (S1 and **S2**)  Down-regulated genes in A549 cells infected with A. fumigatus conidia.459 genes were differentially expressed, with p value < 0.05, fold change 1.5 or greater. The fold change for each gene was expressed as the ratio of expression between the two populations, infected A549 cells with A. fumigatus conidia and uninfected A549 cells. Compared with uninfected A549 cells, there were 157 down-regulated genes in A549 cells infected with A. fumigatus conidia. The genes were sorted by fold change.(DOCX)  Click here for additional data file
Genes (118): KCNJ1, NRTN, GSTT2, MAL2, TMEM71, SELENOP, MORN3, IL4, NPAS3, PNCK, CD74, H4C11, CXCL6, CYP17A1, EYA1, GJB2, GUCY2F, IRF8, TAL1, RASAL3, FAM162B, FAM3D, LY6D, TMIE, OR10A2, PCDHA13, USP17L7, TMEM61, RTL3, UNC80, NUTM2F, SNCAIP, PKNOX2, FXYD3, LAD1, GLRA2, IQUB, SLC38A5, C1orf105, NOX1, GPR150, C22orf15, GPR88, TMEM238, APOL3, AMOT, RAB34, TMPRSS4, ACE2, SEMA6D, SFTPC, CLIC5, ITLN2, KLRG2, DPT, CNTNAP2, GRIN1, CLEC4F, IGSF22, CGB5, KRT6C, RPRML, PDZD9, URGCP-MRPS24, CEACAM5, TNFSF12-TNFSF13, DMRT2, RAB17, CGB7, CIMIP2C, IFNL4, MCTP2, GPR12, BGN, TNNT2, CPA5, HOXA9, CLCNKB, TGM4, CALCB, FGF22, PPP1R42, R3HDML, IGSF5, MMP13, MT3, CAMK2B, TMEM40, CFTR, ACADL, CADPS2, GMCL2, KRTAP4-1, ALB, ANKRD2, RAB6D, ANO4, PAX1, MDFI, HK3, CHAC1, OMD, DLX3, TERB1, FAM9C, PGR, BEND5, MAGEE2, CXCL12, NINJ2, DLK1, MCF2, FGFBP2, CEACAM6, SLC26A3, SP7, TSKS, CHI3L2
